Gene lists read by software from the paper's tables and supplementary files (Rummagene). Names were converted to human gene symbols, whatever the organism studied; row order is not kept.

Genes (8): MORC2, POU4F1, PPHLN1, SETDB1, SLC17A6, TASOR, TRPV1, ZNF594
Column: pnas.2412258121.sapp.pdf-17-Unnamed_0

Paper: PMC11626126
